Source: Rummagene, which extracts columns of genes from supplementary tables. Genes are given as human symbols even where the study used another organism, and not in the table's order.

Genes (25): WARS1, RNF187, ZMAT5, SLC20A2, UBR4, RAP1A, ITGAV, ARL4A, MRGPRD, PCBP3, WWP1, BABAM1, KCNMB1, PPP2R1B, ACTR3C, SETMAR, CMTM4, FBXO16, CHN1, NUP62CL, TOGARAM1, SNX1, GOLGB1, SP110, STARD6
Column: jci-133-158348-s008.pdf-6-Gene_Symbol
Caption: Supplemental data

Genes (30): FAXC, BTN3A1, PTCD2, FCRLA, REV1, IREB2, ATXN2, ZHX1, MYPOP, NCKIPSD, LAMP3, CNTFR, DUSP16, LGALS9, LEPROT, PLEKHB1, TMEM128, CD6, ZBTB6, MXD1, SFT2D2, ORC4, EDRF1, SLC12A6, LRRC36, RDH11, ZNF433, STAT3, CMPK1, TMEM67
Column: jci-133-158348-s008.pdf-7-CLEC2B
Caption: Supplemental data

Genes (29): MSL3, SUSD4, SIX1, ALDH9A1, SERINC1, MPP2, HSPA14, APOBEC3G, ACAD11, CLIP3, SBF2, HSBP1L1, RNF216, TCTN3, LIPC, FKBP14, TBC1D23, RNF19A, EOLA2, PCMT1, FANCC, PILRA, ZNFX1, PLEKHG1, TRARG1, PLCB3, FBXO21, CNFN, PCED1B
Column: jci-133-158348-s008.pdf-8-ZNF574
Caption: Supplemental data

Genes (25): KANSL3, TIMP3, TMEM91, SLC45A4, ETV1, PDCD2, MED27, HIBADH, FNIP1, CAND1, PXDC1, TCN2, POLR2D, ZNF83, ZNF235, SALL2, SLC35G2, MBD1, ALOX12B, SOS1, ZC3H3, MFSD8, BACC1, OTULINL, GALNT13
Column: jci-133-158348-s008.pdf-217-CD99
Caption: Supplemental data

Genes (28): SFXN3, PLBD2, MINDY2, MFAP4, OSBPL3, CASP4, CRMP1, H3C12, STAMBPL1, ZNF595, BCL6, OR52K2, POGZ, ASGR2, GPT2, DYNC2LI1, BLCAP, CD99, ATG2A, USP11, RNF182, RNPEPL1, PRKAA1, EPM2A, HS3ST3B1, PEX10, COL2A1, TRIM4
Column: jci-133-158348-s008.pdf-218-SLC15A3
Caption: Supplemental data

Genes (15): GPR158, PEX11A, CD38, ATP13A4, CSNK1D, QTMAN, ZAP70, CD28, TIGD2, CAPZA2, MAST2, TPTE, RASL10B, ZNF282, SH3BGRL
Column: jci-133-158348-s008.pdf-219-2_36
Caption: Supplemental data

Genes (15): TUBA3C, DTYMK, C1orf54, ZNF614, SNX20, RRP8, ENTREP3, PODXL, SYCE3, FAM227B, RAP2C, ZNF672, MFSD1, PLEKHF2, NUDT17
Column: jci-133-158348-s008.pdf-436-TC1100006440_1
Caption: Supplemental data

Genes (13): CD82, TRMT10B, SIRT7, ZNF836, PPP1R9B, SNTG2, FBXO7, MBOAT2, UBP1, HELB, SRGAP2C, PNPLA2, GEMIN6
Column: jci-133-158348-s008.pdf-436-RIC8A_
Caption: Supplemental data

Genes (29): CTDSP1, RAB9A, WIF1, ERLEC1, PRAMEF13, POMT2, WRAP53, DNAJC16, CDK9, SEC16A, OGFOD1, CCDC181, GRID1, C9, HLF, TANK, LIMD2, UBA3, CCL28, TADA3, ZNF268, DENND6A, HSD11B2, KIT, KHDRBS2, ZXDA, ATP4B, COG6, CYP2D6
Column: jci-133-158348-s008.pdf-536-MCU
Caption: Supplemental data

Genes (30): GRPEL1, OSBPL5, ZRANB1, DPM3, DTX2, THOC7, MCEE, C14orf93, TCF4, RMND5B, PLD2, H4C2, CDHR2, RAB3D, RAMP2, ATF1, POLDIP2, KLK12, ARTN, TEAD2, NACC2, GLT8D1, LRRC38, CTU1, ZNF621, ZP3, RADIL, RAB3B, SMYD3, TBC1D28
Column: jci-133-158348-s008.pdf-537-BAG2
Caption: Supplemental data

Genes (29): DLG4, PPP2R5B, COQ8A, CBX6, CCRL2, BAG1, AJUBA, PBX4, SUFU, TASP1, TRAPPC13, VPS4A, PARD6G, DKK2, UBAC2, FLCN, TSTD1, ZNF428, OLA1, CD160, ZNF586, GTF2IRD2B, PSMA2, CYP2D6, LMTK3, RIOK3, SIK3, NDUFS7, TOM1L2
Column: jci-133-158348-s008.pdf-632-CXCR4
Caption: Supplemental data

Genes (28): YIPF4, RASL11A, TRAIP, SYNDIG1, TMEM88, ZNF415, POLDIP3, CHM, MAP3K3, TYW2, TNNI3K, FLYWCH2, PDCD2L, SUSD6, SLC71A2, TMEM126B, ASB13, HERC1, KIF9, VGLL4, LTBP3, THOC6, CCDC51, TMEM185A, RIPK4, CBX7, GEMIN2, ITPK1
Column: jci-133-158348-s008.pdf-633-PDGFA
Caption: Supplemental data

Genes (28): STAP2, BICDL1, TAX1BP3, QDPR, COMMD8, MRPL44, PEBP1, EMC7, TPK1, SNAI3, CREBRF, ACADS, KLHL15, SESTD1, AK7, ARID3A, JMJD8, EPS15L1, ANKRD27, VAMP5, SELENOK, ZNF391, DBF4B, ACTR6, ITM2C, XAF1, SLC22A5, DHODH
Column: jci-133-158348-s008.pdf-634-P2RX5-
Caption: Supplemental data

Genes (29): ADISSP, PPP4R4, MREG, CDK5R2, KMT2C, HSH2D, PPCDC, ADORA2B, THSD1, RPAP2, OS9, SPRY3, UFD1, DDX49, SELENOS, ANKH, YPEL4, SAXO4, FLOT1, GPR153, RPL36AL, SUSD1, DENND4C, LMF1, SUOX, PFKP, PAQR7, TPD52L2, CLBA1
Column: jci-133-158348-s008.pdf-635-HAUS4_
Caption: Supplemental data

Genes (30): TTC13, ZFHX2, MAP2K7, CFAP184, SMAD4, DHX57, EMC3, POU6F1, ATG101, FAABTP, MANEAL, MOCS3, ZBTB42, IL16, ATOSA, UXS1, BAX, PI16, PACC1, ZNF185, TRIM47, CNNM2, P2RY10, SLC25A12, ARHGAP26, MAP4K2, MYO1C, CNTNAP2, MRPL38, ARHGAP23
Column: jci-133-158348-s008.pdf-636-DYRK4
Caption: Supplemental data

Genes (30): GAA, SPC24, GCNA, FBXL16, ASB4, UTRN, BSX, GSDMD, MRPL33, IKBKG, P2RX5, NMRAL1, PELI3, TMTC2, C16orf82, NDUFA1, TMEM9, TMEM98, JMJD4, GCHFR, PSMB7, ANKRD13B, KANK2, PPP1R15B, TMEM187, CPED1, ATP6V1G2, CT45A7, SERPINE2, PANX3
Column: jci-133-158348-s008.pdf-637-SESN2
Caption: Supplemental data

Genes (9): ZNF180, IBA57, MGMT, SFN, FAM219B, RPAIN, PCSK7, TLE2, PHPT1
Column: jci-133-158348-s008.pdf-638-CD4
Caption: Supplemental data

Genes (18): CREB1, CBFB, MAX, EGR1, KMT2A, ERG, BRD4, GABPA, BHLHE40, KDM5B, FOS, CHD2, KLF1, IRF1, GATA1, ELF1, ATF3, E2F4
Column: jci-133-158348-s008.pdf-645-TF_name
Caption: Supplemental data

Genes (12): CBFB, ATF3, CHD2, GATA1, KMT2A, ERG, MAX, KDM5B, E2F4, FOS, BHLHE40, EGR1
Column: jci-133-158348-s008.pdf-645-TSS
Caption: Supplemental data

Genes (17): NFKB1, MED1, SP2, USF2, RELA, NFYB, MYB, STAT1, SP1, PBX3, NFE2, NFYA, PBX1, USF1, RUNX3, RUNX1, MYC
Column: jci-133-158348-s008.pdf-711-MAZ
Caption: Supplemental data

Genes (35): BCL6, CD28, IP6K1, ATF1, RNF216, TGFB1, CXCR4, STAT3, SLC2A4, IKBKG, BTN3A1, SOS1, SUSD6, RAP2C, CD37, ZRANB1, CD6, CCL28, MXD1, PELI3, TRAF6, DUSP16, CD38, TGFBR1, IFNGR1, TANK, SMAD4, PAK1, IFNG, MAP2K7, GAPDH, TGFBR2, AJUBA, CD160, TPK1
Column: jci-133-158348-s008.pdf-713-qPCR_Primer
Caption: Supplemental data

Paper: PMC10348769
